Paper: PMC8966714
Source: Rummagene, which extracts columns of genes from supplementary tables. Genes are given as human symbols even where the study used another organism, and not in the table's order.

Column: SC-013-D1SC07044D.nxml--Unnamed_2
Caption: began our research by selecting N-cyclopropyl-3-methoxyaniline 1a and 3-methylene-isoindolin-1-one 2a as the model substrates (**Table 1**)  Optimization of the reaction conditionsaCat.C0C1C2C3C4C5C6C1’
Genes (5): C2, C3, C4A, C5, C6
